Paper: PMC7466851
Gene lists read by software from the paper's tables and supplementary files (Rummagene). Names were converted to human gene symbols, whatever the organism studied; row order is not kept.

Column: KONI_9_1754094.nxml--Parameter
Caption: and the results of the univariate analyses for DSS, OS, and DFS are in **Table 2**  Prognosis value of the clinical parameters and genes measured by RTqPCR in the validation cohort (univariate analysis, Log–Rank test)GenderAge (</> 70)AlcoholTobaccoStageDifferentiationMitotic indexPerineural invasionVascular embolsENEMarginsHPVMMP2CD276CXCL10STAT1MMP9LAMP3CXCR6HLA-ECD274IDO1PSMB10CCR7TIGITCCL5LAG3PDCD1CXCL9HLA-DQA1IL3RACD27NKG7CD3Epan_HLA-DRBPDCD1LG2CD8AICOSLGCMKLR1MMP1FUT4CD1 C
Genes (28): LAMP3 CD27 LAG3 MMP9 CXCL9 HLA-E CMKLR1 MMP2 PSMB10 CD3E CD276 CXCR6 IL3RA CXCL10 HLA-DQA1 CCR7 ICOSLG MMP1 CCL5 NKG7 CD274 TIGIT PDCD1LG2 IDO1 STAT1 CD8A FUT4 PDCD1

Column: KONI_A_1754094_SM7091.docx-2-Analyte
Caption: Supplemental Material  Click here for additional data file
Genes (27): CCL2 CCL5 PPBP HGF TSLP CXCL6 CSF1 CCL17 TNFSF10 CXCL10 MMP2 SERPINE1 TPO IL15 CCL7 KITLG EGF IL9 CCL8 FGF2 LIF MMP9 CXCL9 CCL1 VEGFA CCL20 CXCL5

Column: KONI_A_1754094_SM7091.docx-3-Analyte
Caption: Supplemental Material  Click here for additional data file
Genes (32): CCL20 IL33 CSF2 FGF2 MMP9 CSF3 CCL2 TSLP MMP1 CCL17 CXCL12 IL15 CSF1 IL21 TNFSF10 CXCL6 LIF MMP2 CXCL8 CCL7 SERPINE1 IL16 HGF CCL5 PPBP IL9 KITLG VEGFA TPO CXCL10 EGF CXCL9

Column: KONI_A_1754094_SM7091.docx-4-Gene
Caption: Supplemental Material  Click here for additional data file
Genes (29): CD8A CXCL10 LAMP3 CXCL9 MMP1 PSMB10 CXCR6 FUT4 HLA-DQA1 CMKLR1 CD1C IDO1 CD3E HLA-E STAT1 CCL5 ICOSLG CCR7 MMP9 PDCD1LG2 MMP2 CD27 PDCD1 TIGIT CD274 NKG7 CD276 LAG3 IL3RA

Column: KONI_A_1754094_SM7091.docx-4-Alias_es
Caption: Supplemental Material  Click here for additional data file
Genes (9): FUT4 IDO1 CD276 CD8A PSMB10 CCL5 LAG3 CD27 ICOSLG
